Source: Rummagene, which extracts columns of genes from supplementary tables. Genes are given as human symbols even where the study used another organism, and not in the table's order.

Genes (11): AQP1 AQP10 AQP11 AQP2 AQP3 AQP4 AQP5 AQP6 AQP7 AQP9 MIP
Column: EPI4-9-1123.nxml-TABLE_1-AQPs

Paper: PMC11296120
